Paper: PMC10709144
Gene lists read by software from the paper's tables and supplementary files (Rummagene). Names were converted to human gene symbols, whatever the organism studied; row order is not kept.

Column: 41556_2023_1274_MOESM3_ESM.xlsx-5j-Unnamed_0
Caption: **Source data**  All statistical source data
Genes (1817): A3GALT2, ABCC5, ABCD4, ABCG2, ABI1, ABLIM1, ABTB2, ABTB3, ACAD9, ACAP3, ACER3, ACOT9, ACTA2, ACTN1, ACTN4, ACTR3, ACVR1, ACVRL1, ADAM28, ADAM8, ADAMTS1, ADAMTS13, ADAMTS17, ADAMTS2, ADAMTS9, ADAMTSL4, ADAMTSL5, ADARB1, ADARB2, ADCY1, ADCY3, ADGRB1, ADGRB2, ADGRV1, ADM, ADORA2B, AEBP1, AEBP2, AFAP1, AFAP1L1, AFAP1L2, AFF3, AFG2A, AGK, AGPAT4, AGPAT5, AGRN, AHCTF1, AHDC1, AHI1, AHNAK, AJUBA, AK4, AKAP11, AKAP7, ALAS1, ALDH1A1, ALDH3A1, ALG13, ALPK1, ALPL, ALYREF, AMOTL1, ANAPC10, ANAPC7, ANGPTL2, ANKRD10, ANKRD11, ANKRD13C, ANKRD6, ANKRD9, ANO6, ANO9, ANTXR1, ANTXR2, ANXA2, ANXA3, ANXA5, ANXA8, AOC2, AOC3, APBB2, APCDD1, APEX2, API5, APLP2, APOBEC1, APOBR, APOC1, APOE, APP, AQP3, AQP9, ARAP2, ARC, AREG, ARHGAP10, ARHGAP21, ARHGAP22, ARHGAP23, ARHGAP24, ARHGAP42, ARHGAP5, ARHGDIB, ARHGEF10, ARHGEF11, ARHGEF12, ARHGEF17, ARHGEF25, ARHGEF26, ARHGEF3, ARHGEF39, ARHGEF40, ARID4B, ARID5A, ARIH2, ARL13B, ARL4C, ARL4D, ARL5B, ARL6IP6, ARPC2, ART3, ASB1, ASPH, ATF1, ATG3, ATOSB, ATP10D, ATP13A3, ATP2B1, ATP5IF1, ATP8B2, ATXN1, AUTS2, AXL, B3GNT2, B4GALNT3, B4GALT2, B9D2, BACH1, BACH2, BAG3, BAHCC1, BAMBI, BANF1, BAZ1A, BAZ2B, BCAM, BCAR1, BCAR3, BCL10, BCL11A, BCL2, BCL6, BCL7C, BCOR, BDKRB2, BDP1, BEND4, BEND5, BHLHE40, BHLHE41, BICC1, BICD2, BID, BMP1, BMP2, BMP2K, BMP3, BMP4, BMP7, BNIP2, BOK, BPTF, BRIX1, BRPF3, BRWD1, BTAF1, BTBD10, BZW1, C3, CACHD1, CACNA1A, CACNA1C, CACNA2D1, CACTIN, CALD1, CALM2, CAMK2N1, CAMK4, CAMSAP2, CAPG, CAPN12, CAPN2, CAPNS1, CAPRIN2, CAPZA2, CARD10, CASP4, CAST, CAV1, CAVIN1, CAVIN3, CBFB, CCDC136, CCDC3, CCDC34, CCDC85B, CCDC86, CCN1, CCN2, CCND2, CCNYL1, CCSAP, CCT6A, CD109, CD300A, CD44, CD68, CD9, CD93, CDC14B, CDC42, CDC42EP3, CDCA4, CDCA7, CDCA7L, CDCP1, CDH1, CDH11, CDH13, CDH24, CDH3, CDK13, CDKL5, CDKN1A, CDR2L, CDT1, CEBPA, CEBPB, CENPL, CEP170, CEP43, CERS6, CHAF1B, CHD1, CHD4, CHORDC1, CHRNB1, CHST11, CHST15, CHST3, CHSY1, CIB2, CISH, CKLF, CKS2, CLCF1, CLDN1, CLDN25, CLIC4, CMIP, CMTM3, CNBP, CNKSR3, CNN2, CNOT12, CNOT4, CNTFR, CNTLN, CNTNAP1, COIL, COL11A2, COL12A1, COL16A1, COL17A1, COL18A1, COL23A1, COL27A1, COL4A1, COL4A2, COL4A3, COL4A4, COL4A5, COL7A1, COQ10B, COTL1, COX11, CP, CPE, CPLX2, CPNE1, CPNE2, CPNE7, CPNE8, CPSF7, CREBBP, CREM, CRIM1, CRK, CRKL, CRPPA, CRYBB3, CSDC2, CSE1L, CSF3, CSGALNACT2, CSNK1A1, CSNK2A2, CSPG4, CSRNP1, CSRP1, CSTB, CTBP2, CTDP1, CTDSPL2, CTNNAL1, CTNND2, CTPS1, CTSL, CTTNBP2, CTTNBP2NL, CTU2, CX3CL1, CXADR, CXCL1, CXCL10, CXCL12, CXCL14, CXCL16, CXCL9, CYBA, CYP26B1, CYP2S1, CYRIA, CYS1, CYTH3, DAPK1, DBI, DBN1, DBR1, DCAF15, DCBLD2, DCHS1, DCLK1, DCP2, DCUN1D1, DDB2, DDI2, DDIT4, DDX21, DDX3X, DDX3Y, DENND2B, DENND2C, DENND5A, DENND5B, DGKD, DGKI, DHX15, DIDO1, DIO2, DIO3, DIP2A, DIP2C, DIS3, DKK3, DLC1, DLGAP4, DLK2, DLL1, DLST, DMTF1, DMWD, DNAAF10, DNAJB1, DNAJB4, DNAJC27, DNMT1, DNTTIP2, DOCK1, DOCK5, DOCK6, DOK4, DOT1L, DPY19L1, DPYD, DPYSL5, DQX1, DRAM1, DSE, DSEL, DSP, DST, DTX2, DUSP1, DUSP14, DUSP5, DUSP6, DUSP7, DYRK1A, DZIP1L, E2F3, EAF1, EBNA1BP2, ECE1, ECM1, EDA, EDARADD, EED, EEIG2, EEPD1, EFEMP1, EFHD2, EFNA5, EFNB1, EGFR, EGLN3, EGR1, EGR2, EGR3, EGR4, EHBP1, EHD2, EIF1, EIF2AK4, EIF4A1, EIF4E, EIF4E3, EIF4H, EIF6, ELAVL1, ELF1, ELF2, ELF4, ELK4, ELL3, ELOVL7, EMCN, EMD, EML4, EMP1, ENG, ENOX1, ENPP1, EOGT, EP300, EPAS1, EPC2, EPGN, EPHA2, EPHA4, EPHA7, EPHB1, EPHB3, EPHB4, EPS8L2, ERBIN, ERCC1, ERCC5, ERCC8, EREG, ERF, ERRFI1, ESD, ESF1, ETF1, ETHE1, ETS1, ETS2, ETV3, ETV4, EVA1A, EVA1B, EVA1C, EVC, EVC2, EVL, EXOSC6, EXOSC8, EXT1, F11R, F2R, F3, FADS1, FAM107B, FAM110C, FAM117B, FAM169A, FAM216A, FAT1, FAT2, FAT4, FBL, FBLIM1, FBLN2, FBXL15, FBXL7, FBXO11, FBXO45, FBXW4, FBXW7, FCGRT, FDX2, FEM1B, FERMT1, FES, FEZ2, FGD1, FGD3, FGF1, FGFR1, FGFR2, FGFRL1, FHAD1, FHDC1, FHL1, FHL2, FHL3, FHOD3, FJX1, FKBP10, FLNA, FLNC, FLT1, FLVCR1, FLYWCH2, FMO1, FMO2, FMO3, FMOD, FMR1, FNDC4, FOSB, FOSL1, FOXA1, FOXC1, FOXN2, FOXO1, FOXP1, FRAS1, FRMD4A, FRMD4B, FRMD6, FRRS1, FRYL, FSCN1, FST, FSTL1, FSTL3, FUBP1, FURIN, FZD1, FZD2, FZD7, FZD8, GABBR1, GABPB1, GALNT14, GALNT18, GAS6, GAS7, GASK1B, GBP6, GCH1, GDF15, GEM, GEMIN4, GFM1, GGTA1, GHR, GINS1, GJA1, GJA4, GJB3, GJB4, GLCCI1, GLI1, GLI3, GLIS2, GLRB, GLS, GNG12, GNL2, GNL3, GOLIM4, GPAT4, GPATCH2L, GPBP1, GPC1, GPC2, GPC3, GPC4, GPC6, GPD2, GPM6B, GPNMB, GPR3, GPRASP3, GPRC5A, GPSM1, GPT, GPX1, GPX2, GRB2, GRIN3B, GRIP1, GRWD1, GSR, GSTO1, GTF2F2, GTPBP4, GUCY1B1, GULP1, GYPC, HAS1, HAS3, HAT1, HAUS2, HAUS3, HBEGF, HDAC4, HDGFL3, HEG1, HELLS, HELZ2, HEPH, HES1, HGFAC, HHAT, HIF1A, HILPDA, HIPK3, HIVEP2, HIVEP3, HK2, HMGA1, HMGCR, HMGCS1, HMGXB3, HMGXB4, HMOX1, HNRNPA0, HNRNPA1, HNRNPAB, HNRNPC, HNRNPD, HNRNPF, HNRNPH1, HNRNPH3, HNRNPU, HOMER1, HOMER3, HOOK3, HOXA9, HOXD10, HOXD11, HOXD13, HPRT1, HR, HS3ST1, HS3ST3A1, HSPA1B, HSPA4, HSPA8, HSPA9, HSPB1, HSPB8, HSPG2, HTRA1, HUNK, HYAL1, HYAL2, HYAL3, HYCC1, ICAM1, ICE2, ID1, ID2, ID3, ID4, IDI1, IER3, IER5, IER5L, IFFO2, IFIT2, IFITM10, IFITM2, IFITM3, IFT43, IGF2BP2, IGFBP2, IGFBP3, IGFBP4, IGFBP5, IGSF3, IL11, IL17RA, IL1RAP, IL20RB, IL33, IL4R, IL6, IL6R, IL6ST, ILK, IMPA2, INF2, INKA1, INMT, INO80D, INPP4A, IPO5, IRAK1BP1, IRF5, IRF6, IRS2, IRX2, IRX3, IRX5, ISG20L2, ISM1, ISM2, ISY1, ITGA1, ITGA2, ITGA3, ITGA5, ITGA6, ITGA8, ITGA9, ITGAV, ITGB1, ITGB1BP1, ITGB4, ITGB6, ITGB8, ITIH2, ITPKC, ITPR1, ITPRID2, ITPRIP, ITSN1, IVL, JAG1, JAG2, JAK1, JAM2, JDP2, JPH1, KALRN, KANK1, KANK4, KANSL1L, KATNA1, KATNAL1, KBTBD2, KCNE4, KCNH1, KCNIP3, KCNK2, KCNN4, KCTD10, KCTD12, KCTD15, KDM3A, KDM6B, KHDRBS1, KIF13A, KIF21B, KIFC3, KIRREL1, KLF16, KLF4, KLHL15, KLHL29, KPNA4, KRR1, KRT13, KRT14, KRT15, KRT16, KRT17, KRT5, KRT75, KSR1, KTI12, KTN1, L3MBTL3, LACTB, LAG3, LAMA1, LAMA3, LAMA5, LAMB1, LAMB3, LAMC1, LAMC2, LANCL3, LARP4B, LARP7, LATS2, LBH, LBP, LBR, LCAT, LDLR, LDLRAP1, LEMD3, LFNG, LGALS4, LGALS7, LHFPL6, LIF, LIMS1, LIN54, LINGO1, LMNA, LMNB1, LMO1, LMO4, LNPEP, LONRF3, LOXL4, LPAR5, LPCAT2, LRCH1, LRIG1, LRIG3, LRP1, LRP12, LRP4, LRRC49, LRRC73, LRRC8C, LRRFIP1, LSM14A, LSM5, LTBP1, LTBP3, LTBP4, LTV1, LUZP1, LY6D, LY75, LYPD3, LYST, MACROH2A2, MAF, MAFA, MAFB, MAFF, MAGOH, MAGOHB, MAK16, MALL, MAMDC2, MAML1, MAML2, MAOA, MAP1LC3A, MAP2, MAP2K3, MAP2K4, MAP3K6, MAP3K7, MAP4, MAP4K3, MAP4K4, MAP6, MAP7D1, MAP9, MAPK4, MAPK8, MAPKAPK2, MAPKAPK3, MAPKBP1, MAPRE1, MAPRE3, MARCKSL1, MARK1, MAST4, MAT2A, MATN2, MBNL1, MBP, MCCC1, MCL1, MCM6, MDFI, MDN1, ME3, MED13, MED13L, MED14, MED26, MED4, MEDAG, MEF2A, MEGF11, MEGF6, MEIS2, MET, MEX3C, MFGE8, MGAT1, MGMT, MGST1, MIA, MICAL1, MICAL2, MICAL3, MICALL1, MIER1, MIER3, MINDY4, MMD, MMP14, MMP2, MMP24, MMRN2, MNMIP1, MOB1A, MOB3C, MOSMO, MOXD1, MPDZ, MPZL2, MREG, MRM3, MRPL3, MRTFA, MRTO4, MSANTD3, MSL2, MSN, MSRB3, MSX2, MTA2, MTCL2, MTERF4, MTHFD1, MTMR11, MTMR12, MTREX, MYBBP1A, MYH9, MYL12A, MYL9, MYO10, MYO7A, MYO9A, N4BP3, NAA15, NAA50, NAB1, NACAD, NAF1, NAIF1, NAP1L1, NASP, NAT14, NBL1, NCAM1, NCKAP5L, NCOA7, NCS1, NDFIP2, NDRG1, NDRG2, NDUFAF2, NDUFAF4, NECTIN1, NECTIN3, NEDD9, NES, NET1, NEU3, NEXN, NF1, NFAT5, NFATC1, NFATC2, NFE2L2, NFKB1, NFKB2, NFKBIA, NFKBIE, NGFR, NHSL2, NID1, NIPA2, NIPAL4, NKRF, NLGN2, NMD3, NMNAT3, NOCT, NOD2, NOL10, NOL11, NOL12, NOLC1, NOP14, NOP2, NOP58, NOTCH1, NOTCH2, NOTUM, NPAS2, NPAS3, NPM1, NPR2, NPTN, NPTXR, NR1D1, NR4A1, NR4A2, NR4A3, NRARP, NRAS, NRBP2, NRF1, NRG2, NRIP1, NRM, NRN1, NRP2, NTF4, NTNG2, NUAK1, NUAK2, NUCLEOLIN, NUFIP1, NUMBL, NUP153, NUP160, NUP54, NUP62, NUP93, NUP98, NXF1, NXN, NXPH3, OAF, OBSL1, ODC1, OLFML2A, OLR1, ORAI2, ORC6, OSBPL11, OSBPL5, OSBPL8, OSGIN1, OSGIN2, OSMR, OTOA, OTUD1, OVOL1, P2RY1, P3H1, P3H3, P4HA1, PABPC1, PADI1, PAK1, PAK2, PAK6, PALLD, PALM, PALM2AKAP2, PANK3, PANX1, PAPLN, PAQR3, PARD3, PARD6G, PARP8, PATL1, PAWR, PAX9, PAXIP1, PBX1, PCDH18, PCDH19, PCDH7, PCDH9, PCDHGA10, PCDHGA5, PCDHGC3, PCF11, PCGF5, PCGF6, PCNA, PCNT, PCNX1, PCSK5, PCSK6, PCSK9, PCYOX1L, PDCD11, PDE2A, PDE3B, PDE4B, PDGFA, PDGFB, PDGFC, PDK4, PDLIM5, PDLIM7, PDPN, PDSS1, PDZD2, PDZD8, PDZRN3, PECAM1, PEG10, PELI1, PELI2, PER2, PERP, PFKP, PFN1, PGM5, PHACTR2, PHC2, PHF10, PHF13, PHLDA1, PHLDA3, PHLDB1, PHLDB2, PHOSPHO1, PICALM, PIEZO1, PIM1, PIP4K2A, PITPNC1, PITPNM2, PITPNM3, PITRM1, PKD2, PKDCC, PKIA, PKN2, PKNOX1, PKP1, PKP3, PLA2G7, PLAUR, PLCB1, PLCD1, PLCD3, PLCE1, PLCH2, PLCXD1, PLD1, PLD2, PLEK2, PLEKHA7, PLEKHG2, PLEKHG6, PLEKHH2, PLEKHM2, PLEKHO2, PLIN4, PLK2, PLK3, PLS3, PLSCR1, PLSCR2, PLSCR3, PLTP, PLVAP, PLXNA1, PLXNB1, PLXND1, PM20D1, PMEPA1, PMP22, PNP, PODXL, POLA1, POLG, POLR1C, POLR1F, POLR1G, POLR3H, POM121, POP1, POP4, POPDC3, POR, PPAN, PPFIBP1, PPHLN1, PPIC, PPID, PPL, PPP1R10, PPP1R12A, PPP1R13L, PPP1R18, PPP1R2, PPP2CB, PPP2R2A, PPP4R1, PPP4R2, PPP4R3A, PRAMEF8, PRDM1, PRELP, PRKAR1A, PRKAR1B, PRKCD, PRKCG, PRKCH, PRKD3, PRKX, PRNP, PROCR, PROS1, PRPF38A, PRPF38B, PRR3, PRR7, PRRC2C, PRSS23, PRX, PSD, PSD3, PSTPIP2, PTCH1, PTGER3, PTGER4, PTK7, PTN, PTP4A1, PTP4A2, PTPN1, PTPN12, PTPN13, PTPN14, PTPRB, PTPRD, PTPRE, PTPRG, PTPRM, PTPRQ, PTPRS, PTPRU, PTTG1IP, PUM2, PURB, PWP2, PWWP3B, PXDC1, PXDN, PXN, PYGM, QKI, QTMAN, RAB11FIP5, RAB12, RAB20, RAB31, RAB32, RAB35, RAB43, RAB6A, RAB8B, RAD18, RAI14, RAI2, RALB, RALY, RAN, RAP1B, RAP2B, RAP2C, RAPGEF6, RARG, RASA3, RASA4, RASAL2, RASD2, RASL11B, RASSF1, RASSF10, RASSF2, RASSF5, RAVER1, RAVER2, RBBP6, RBBP8, RBFOX2, RBM12, RBM25, RBM4B, RBMS1, RBMS3, RBMX, RBMXL1, RBP1, RBPJ, RBPMS, RC3H2, RCAN1, RCL1, RCOR1, RCOR3, RDH12, RDX, REEP4, REL, RELB, RELT, REM2, RERG, REV1, RFLNB, RFX3, RFX5, RFX7, RGMA, RGS10, RGS12, RGS16, RHBDF1, RHBDF2, RHBDL1, RHBDL3, RHOC, RHOG, RHOJ, RIN1, RIN3, RIPK4, RIPOR1, RLF, RNASE4, RND3, RNF111, RNF122, RNF141, RNF152, RNF19A, RNF19B, RNF217, RNF24, RNPC3, ROBO1, ROBO2, ROCK2, ROR1, ROR2, RPL30, RPP38, RPS15A, RPS19, RPS6KA3, RRAD, RRAS, RRAS2, RRP15, RRP8, RRP9, RRS1, RS1, RSBN1, RSL1D1, RTN2, RTN4, RUFY4, RUNX1, RUSC2, RUVBL1, RYBP, S100A10, S100A14, S100A16, S100A6, SACK1G, SALL3, SAMD4A, SAMD4B, SAMD5, SAP30, SASH1, SBSPON, SCAPER, SCARB2, SCARF2, SCHIP1, SCLT1, SCMH1, SCO2, SCPEP1, SDAD1, SDC1, SDC3, SDC4, SDK1, SDK2, SEC24B, SELP, SEMA3A, SEMA3C, SEMA3F, SEMA4B, SEMA4C, SEMA5A, SEMA6A, SEMA6D, SENP2, SERPINB5, SERPINE1, SERPINH1, SERTAD1, SERTAD2, SESN2, SETBP1, SETD2, SF3B1, SFN, SFPQ, SFR1, SFSWAP, SFTPB, SGCE, SGK3, SGPL1, SH2B2, SH2B3, SH3BP1, SH3PXD2B, SH3RF1, SH3RF2, SH3RF3, SHF, SHH, SHOC2, SHQ1, SHROOM4, SIK1, SIK2, SIPA1, SIPA1L2, SIRT1, SIVA1, SKI, SKIL, SLBP, SLC12A4, SLC16A1, SLC16A11, SLC16A3, SLC16A9, SLC17A8, SLC19A2, SLC1A3, SLC20A1, SLC22A15, SLC23A2, SLC25A13, SLC25A25, SLC26A2, SLC29A1, SLC2A1, SLC2A4, SLC2A9, SLC30A4, SLC35D1, SLC38A2, SLC39A14, SLC4A11, SLC4A7, SLC5A3, SLC66A2, SLC66A3, SLC6A4, SLC6A6, SLC6A8, SLC7A1, SLC7A11, SLC7A6, SLCO4A1, SLIT3, SLTM, SMAD2, SMAD7, SMARCA2, SMARCA5, SMARCAD1, SMC1A, SMCHD1, SMG1, SMNDC1, SMO, SMOC2, SMOX, SMTN, SMURF1, SMURF2, SNAI2, SNAPC1, SNCAIP, SNED1, SNRNP48, SNRPA1, SNRPD1, SNRPF, SNRPG, SNTA1, SNTB2, SNU13, SOCS1, SOCS3, SOCS5, SORBS3, SORCS2, SOWAHC, SOX2, SOX6, SOX7, SP4, SP8, SPAG9, SPARC, SPATS2L, SPECC1, SPIN1, SPIN4, SPON1, SPON2, SPPL3, SPRED1, SPRED2, SPRR1A, SPRY2, SPRY4, SPRYD7, SPSB1, SPTAN1, SPTLC2, SRD5A1, SRGAP2, SRSF2, SRSF3, SRSF7, SRXN1, SS18, SSBP2, SSPN, ST3GAL1, ST3GAL2, ST3GAL4, ST6GALNAC2, STAG1, STARD13, STAT3, STAU1, STBD1, STEAP4, STIL, STK17B, STK40, STMN1, STN1, STON2, STRA6, STRN, STRN3, STX11, STX1A, STX2, STX6, STXBP1, STYX, SUB1, SULF1, SUPV3L1, SUV39H1, SVBP, SVIL, SWAP70, SYDE1, SYDE2, SYNCRIP, SYNE2, SYNPO, TACSTD2, TADA3, TAF4B, TAGLN, TAMALIN, TANC2, TANGO6, TANK, TAOK1, TATDN2, TBC1D10A, TBCEL, TCERG1, TCF15, TCF7L1, TCHH, TEAD1, TENM2, TENM3, TENM4, TENT4A, TEX10, TFAP2A, TFAP2C, TFE3, TFRC, TGFA, TGFB1, TGFB1I1, TGFB2, TGFBR1, TGFBR2, TGFBR3, TGIF1, TGIF2, TGM1, TGM2, THAP12, THBS1, THBS2, THOC2, THOC6, THSD7A, TIAM1, TIMP2, TIMP3, TINAGL1, TINF2, TIPARP, TJAP1, TJP2, TLCD3A, TLN1, TLN2, TMED5, TMEM106A, TMEM120A, TMEM176A, TMEM176B, TMEM185B, TMEM41B, TMEM45B, TMEM51, TMEM65, TMEM68, TMEM8B, TMSB10, TMTC1, TMX4, TNC, TNF, TNFAIP1, TNFAIP8, TNFRSF10B, TNFRSF12A, TNFRSF1A, TNFRSF1B, TNIK, TNIP3, TNK2, TNKS2, TNS1, TNS3, TNS4, TOB2, TOP1, TOP1MT, TOX2, TP53, TPBG, TPM1, TPM2, TPM3, TPM4, TPP2, TPPP, TPST1, TRA2A, TRA2B, TRABD2B, TRAF2, TRAF3, TRAF4, TRIM29, TRIM47, TRIM59, TRIM62, TRIM8, TRIO, TRIP6, TRMT11, TRNP1, TRPV4, TSHZ1, TSHZ2, TSKU, TSPAN4, TSPAN9, TSR1, TTC28, TTC39B, TTC9, TTL, TTLL3, TUBA1B, TUBA1C, TUBB, TUBB6, TXNRD1, TXNRD3, TYW5, U2AF1, UAP1, UBA6, UBASH3B, UBE2D3, UBE2I, UBE2S, UBTD2, UBXN8, UCK2, UGCG, UNC45A, URB1, USP11, USP12, USP24, USP27X, USP31, USP34, USP37, USP9X, UST, UTP14C, UTP15, UTP20, UTP25, UTP4, UTRN, VANGL1, VASP, VCAM1, VCAN, VDR, VEZF1, VIT, VRK2, VWA1, VWA2, VWA7, VWF, WDR3, WDR36, WDR43, WDR45B, WDR53, WDR82, WEE1, WIPF1, WIPI2, WLS, WNT10A, WNT11, WNT7B, WSB1, WWP1, WWTR1, XDH, XPO6, XRCC4, XRN2, YAP1, YBX3, YOD1, YRDC, YTHDC1, YTHDC2, YTHDF2, YWHAB, YWHAZ, ZBTB1, ZBTB2, ZBTB46, ZBTB5, ZBTB6, ZBTB7C, ZC3H10, ZC3H12A, ZC3H12C, ZC3HAV1L, ZCCHC3, ZDHHC18, ZDHHC20, ZFAT, ZFP36L1, ZFP36L2, ZHX2, ZHX3, ZNF219, ZNF296, ZSWIM6, ZYX, ZZZ3

Column: 41556_2023_1274_MOESM3_ESM.xlsx-Ex_Data_Fig_8e-Unnamed_0
Caption: **Source data**  All statistical source data
Genes (41): ADGRB1, ALDH3A1, ALDH3B2, ARHGAP22, ARHGAP40, ASS1, ATP6V0E2, CACNA1A, CCDC92, CDH3, CENPV, CLCA1, COL17A1, CPNE5, CXCL17, DPYSL5, DZIP1L, EPGN, GCHFR, H3C15, KRT5, KRTAP3-2, MAFA, MOXD1, MT3, MYORG, OMP, PDE9A, PITPNM3, POPDC3, PRDM1, PTPRE, SERPINB11, SOX2, SOX6, STK26, TENM2, TPPP, TRAF1, TRIM29, VWA7
